Paper: PMC7001105
Source: Rummagene, which extracts columns of genes from supplementary tables. Genes are given as human symbols even where the study used another organism, and not in the table's order.

Column: mmc2.xlsx-S1-Table_S1_List_of_genes_of_which_exon_regions_were_enriched; mmc2.xlsx-S1-Unnamed_1
Caption: Supplementary Tables 1-9
Genes (110): GATA3, FANCE, ALK, FANCG, FANCD2, KDM6A, AURKA, MUC16, SF3B1, NFE2L2, ZNF521, PDGFRA, TP73, CTNNB1, EZH2, GNAS, JAK2, AKT2, PARP2, NFATC2, FANCF, RAD51C, SRC, TSC2, PIK3CA, EGFR, RAD50, TP53, ABL2, BRCA2, HRAS, ERG, MET, RBL1, APC, PALB2, KEAP1, FHIT, RASSF1, BRIP1, RBL2, BAX, FGFR2, PDE4DIP, FGFR3, KIT, LIFR, COL22A1, ROS1, SLIT2, PRKDC, MUTYH, AKT1, ERBB2, KRAS, KMT2D, MSH2, IDH1, MSH6, NOTCH2, CHEK2, VEGFA, FLT4, FANCA, BRAF, TSC1, BAP1, FLT3, PHF6, KMT2A, EPHA5, GRIN2A, BRCA1, ATM, FANCL, MTOR, EP300, RB1, CREBBP, TMPRSS2, PARP3, MYC, NOTCH1, EPHA3, RUNX1T1, MYCL, IDH2, ATR, HGF, RET, SETBP1, PARP4, NRAS, NTRK3, AR, CDK4, WT1, FLT1, NF1, FGFR1, RAD51, ABL1, BARD1, NTRK1, PTEN, FBXW7, PARP1, STK11, FANCC, NOTCH3

Column: mmc2.xlsx-S3-Unnamed_1
Caption: Supplementary Tables 1-9
Genes (64): RET, IDH2, EP300, CREBBP, RUNX1T1, TP73, FLT4, KDM6A, KMT2A, ALK, PTEN, TSC2, ATR, NOTCH1, TP53, NOTCH3, EPHA5, NFATC2, NRAS, APC, NFE2L2, FLT3, CHEK2, GNAS, NF1, ROS1, MUC16, RB1, NOTCH2, FANCG, WT1, BRIP1, RBL2, MET, RAD51C, EPHA3, EGFR, BRCA2, TSC1, LIFR, SETBP1, KIT, FGFR1, PDE4DIP, PARP4, KEAP1, MSH6, PIK3CA, AR, GATA3, PRKDC, COL22A1, ATM, KMT2D, ERBB2, ZNF521, STK11, NTRK3, SLIT2, NTRK1, GRIN2A, PDGFRA, MTOR, RAD50

Column: mmc2.xlsx-S5-Unnamed_23
Caption: Supplementary Tables 1-9
Genes (27): COL22A1, PARP1, MUC16, FANCD2, KDM6A, PDE4DIP, NOTCH1, ATM, MET, TP53, FLT4, MSH6, MTOR, ALK, BRCA2, EZH2, ROS1, KMT2A, RUNX1T1, CREBBP, TSC1, RB1, EP300, KMT2D, NFATC2, LIFR, WT1

Column: mmc4.xlsx-S12-Table_S12_Summary_of_genes_mutated_in_patients_with_ES-SCLC
Caption: Supplementary Tables 12–18
Genes (54): SLIT2, WT1, NFATC2, APC, CHEK2, MSH6, RAD50, KIT, NFE2L2, GATA3, PARP4, GRIN2A, EP300, GNAS, RBL2, ERBB2, PTEN, PIK3CA, NOTCH1, FLT4, PDE4DIP, KMT2D, COL22A1, RB1, BRIP1, NRAS, EGFR, TP53, NOTCH2, NOTCH3, RAD51C, MET, RET, PDGFRA, ATM, FGFR1, ROS1, KMT2A, ZNF521, BRCA2, ATR, PRKDC, MTOR, EPHA5, STK11, TSC1, LIFR, CREBBP, TSC2, NTRK1, MUC16, TP73, FANCG, RUNX1T1

Column: mmc4.xlsx-S13-Table_S13_Summary_of_genes_mutated_in_patients_with_LS-SCLC
Caption: Supplementary Tables 12–18
Genes (45): NF1, ROS1, KMT2D, ALK, FGFR1, FANCE, CREBBP, APC, SLIT2, MTOR, KEAP1, NOTCH2, HRAS, TSC2, COL22A1, MUC16, FANCG, ERBB2, NTRK1, IDH2, EP300, PIK3CA, ATM, BRAF, TP53, NOTCH3, AR, FANCL, LIFR, SETBP1, RAD51C, NTRK3, EPHA3, MSH6, TP73, PDE4DIP, BRCA1, RB1, FLT4, NFE2L2, FANCD2, KMT2A, NOTCH1, EPHA5, ZNF521
